Source: Rummagene, which extracts columns of genes from supplementary tables. Genes are given as human symbols even where the study used another organism, and not in the table's order.

Genes (7): CNOT1, CNOT10, CNOT11, CNOT12, CNOT2, CNOT3, CNOT9
Column: gkaf1401.nxml-Table_1-H_sapiens

Paper: PMC12746107
